Gene lists read by software from the paper's tables and supplementary files (Rummagene). Names were converted to human gene symbols, whatever the organism studied; row order is not kept.

Genes (13): KCNS3, PXDN, CXCL10, GALE, PCK2, BCAT1, OSBPL9, MADD, DHRS13, CFAP107, PRDM16, HID1, GNG12
Column: v1.xml-Table_III-Gene_symbol

Paper: PMC6513669
